Paper: PMC11458486
Source: Rummagene, which extracts columns of genes from supplementary tables. Genes are given as human symbols even where the study used another organism, and not in the table's order.

Column: 41558_2024_2104_MOESM6_ESM.xlsx-Sheet1-Category
Genes (5): C2, C3, C4A, C5, C6
